Paper: PMC11207715
Source: Rummagene, which extracts columns of genes from supplementary tables. Genes are given as human symbols even where the study used another organism, and not in the table's order.

Column: polymers-16-01663.nxml-Table_1-Membrane-Tethered_Cell_Surface
Genes (15): MUC16, MUC17, MCAM, MUC4, MUC19, MUC3B, MUC22, MUC13, MUC12, EMCN, MUC1, MUC15, MUC3A, MUC20, MUC21

Column: polymers-16-01663.nxml-Table_1-Secreted_Gel-Forming
Genes (5): MUC6, MUC5AC, MUC5B, MUC2, MUC19
